Source: Rummagene, which extracts columns of genes from supplementary tables. Genes are given as human symbols even where the study used another organism, and not in the table's order.

Genes (86): ADRM1, ARF4, ARL8B, C1QTNF6, CASQ2, CCR9, CHCHD7, CHMP5, COL5A1, CORO2B, CSDE1, CUL2, DAG1, DCAF6, DDX25, DNAJC6, DNMT3A, EGFL6, EHD3, EIF4G3, ELOC, ENO1, ESM1, FYCO1, GOLGA3, GSPT2, HACD1, HM13, ILF2, IST1, KCTD2, KCTD9, KPNA4, MAP3K7, MARF1, MRPS23, MYO1A, NID2, NPLOC4, NSFL1C, NUDC, OLFML2B, PLA2G12A, PLAA, POMP, PPM1A, PPP3CA, PSMA4, PSMC1, PSMD1, PSMD14, PSMD2, RAB12, RBFOX1, RPA1, SAXO1, SEC22B, SELENOO, SERPINF1, SERPINH1, SIM1, SLC9A6, SLC9A8, SLITRK2, SNX13, SNX3, SPARC, SRP54, SRPX, STAC3, STRADB, TGFB2, TMBIM1, TMED5, TMEM63C, TP53INP2, TTLL7, TXNL1, UBE2V2, UBQLN1, UCHL1, USP14, VIM, VPS50, ZBTB32, ZYG11A
Column: jf5c10158_si_007.xlsx-Sheet1-Unnamed_1

Genes (44): ADRM1, ARF4, CASQ2, CCR9, CHMP5, COL5A1, COL5A2, CUL2, DAG1, DNAJC6, DNMT3A, EHD3, ELOC, ENO1, GSPT2, HACD1, IST1, KPNA4, MAP3K7, MYO1A, NID2, NPLOC4, NSFL1C, PDE4C, PLAA, POMP, PPM1A, PPP3CA, PSMA4, PSMC1, PSMD1, PSMD14, PSMD2, RPA1, SEC22B, SERPINF1, SLC9A6, SNX3, SRP54, STRADB, TGFB2, TP53INP2, UBQLN1, VIM
Column: jf5c10158_si_008.xlsx-Sheet1-Unnamed_1

Paper: PMC12616692
